Source: Rummagene, which extracts columns of genes from supplementary tables. Genes are given as human symbols even where the study used another organism, and not in the table's order.

Genes (5): ACE DBH PDLIM7 CTSA DBP
Column: animals-11-02205.nxml--Unnamed_0
Caption: Correlation values are presented in **Table 5**  Coefficients of correlation between measurements of digital bones and between these measurements and horse ageAgeDBPDCPLMPDBMLMMLDGSL

Paper: PMC8388425
